Source: Rummagene, which extracts columns of genes from supplementary tables. Genes are given as human symbols even where the study used another organism, and not in the table's order.

Genes (11): C11orf58, DYNC1LI2, FIP1L1, HIRIP3, MAPK1, MYBBP1A, MYH10, NPM1, STIP1, TCEA1, ZC3H13
Column: cancers-12-01646.nxml--Gene_Name
Caption: to phospho-peptides enrichment analysis to search for potent UHMK1 downstream target(s). As listed in **Table 1**  The candidates of UHMK1 downstream phosphorylated effectorNPM1MYH10C11orf58ERK2Stathmin1ZC3H13DYNC1LI2STIP1FIP1L1HIRIP3TCEA1MYBBP1A

Paper: PMC7352820
